Paper: PMC9433109
Source: Rummagene, which extracts columns of genes from supplementary tables. Genes are given as human symbols even where the study used another organism, and not in the table's order.

Column: fphar-13-983821.nxml--Symbol
Caption: JUN were significantly associated with the development of COVID-19/BRCA (p < 0.05) (Figure 3A; **Table 1**)  Univariate Cox proportional hazards regression analysis of COVID-19 combined with BRCA geneRACGAP1TCF7L2IRF7DMDJUN
Genes (5): TCF7L2 RACGAP1 IRF7 DMD JUN
